Source: Rummagene, which extracts columns of genes from supplementary tables. Genes are given as human symbols even where the study used another organism, and not in the table's order.

Genes (30): AOPEP, BCL2, EEF1A2, ERGIC1, EXTL3, FGD1, FGF13, FUT1, HAND2, HNRNPR, IGBP1, KDM6A, KRT10, LSM14A, MATR3, MID1, MTSS2, NOTCH2, NUDT15, PPIP5K2, RAC1, SH3KBP1, SIAH1, SLC20A2, SYN1, TASP1, TBL1XR1, TIMM8A, TMSB4X, ZFX
Column: 12864_2025_Article_11444.nxml-Table_1-Gene; 12864_2025_11444_MOESM5_ESM.xlsx-sORFS_gene_neighbors_phenotype-Gene_name

Genes (203): ADAT1, ADGRL3, ADRA2A, AJAP1, ANKRD28, AR, ARHGAP6, ARHGEF11, ARHGEF12, ARSJ, ASIC2, ATAD3C, ATP11C, AUTS2, BCL11B, BIRC3, BMP2, BMP6, BMPR2, C20orf203, C21orf58, CA10, CACNG2, CAMK2N1, CAMSAP2, CARF, CBLN4, CCDC80, CDC42BPA, CHEK1, CNIH3, CPEB4, DSEL, DYRK1A, EBF4, EEIG1, EFCAB14, EPHA4, EXTL1, FAM120AOS, FAM222A, FAM43A, FAT4, FBRS, FBXL19, FBXW7, FFAR1, FGF9, FLRT1, FOSL2, FOXD4L5, FOXJ2, FUT6, FZD8, GANC, GIGYF1, GJD3, GPAT4, GPBP1, GPBP1L1, GPR37, GPR4, GRK7, GSK3B, HAND2, HCFC1, HELZ2, HOMER1, HS3ST5, HTR6, IGF1R, IGF2, INSYN1, INSYN2B, IRF2BPL, IRS1, ITGB8, JAKMIP3, JUN, KANTR, KBTBD11, KCNC1, KCNC4, KCND1, KCND2, KCNV1, KLF8, KLF9, KLLN, KMT2D, KRABD2, LEF1, LRFN3, LRP2BP, LY6G5B, MAML2, MAML3, MAPK4, MARCHF4, MARVELD1, MDGA1, MDGA2, MEIS2, MFRP, MID1IP1, MN1, MORC2, MSANTD4, MSL2, NALF1, NALF2, NAV2, NDRG2, NKX6-1, NOL4, NR2F2, NRXN1, NXPH1, OR10A6, OR2B11, OR4K2, OR6Y1, PABIR2, PAPPA2, PCDH10, PCDH17, PCDH19, PDGFA, PDGFB, PDGFC, PIEZO2, PITPNC1, POU3F3, PROSER1, PRR33, PTCH1, PTCHD4, PTEN, PTP4A3, RALYL, RAPGEF2, RBFOX1, ROCK1, RUMY1, RUMY2, RUMY3, RUMY4, SACK1E, SATB1, SCGB2B2, SEPTIN9, SGCZ, SHC4, SHISA2, SHROOM3, SKIDA1, SLC37A1, SLIT2, SLITRK3, SLITRK5, SLMAP, SMAD6, SMIM38, SNTG1, SNX33, ST3GAL2, STK11, STOX2, SUPT20HL1, SYT15B, TAFA2, TAS2R4, TBX3, TGFB2, TGFB3, TLE3, TLE4, TLNRD1, TMEM132E, TMEM196, TRIB2, TRIM67, TRPC5, TSC22D2, TSHZ1, TSHZ2, TSPOAP1, TUG1, TULP4, UBL3, USP27X, VASH1, WNK1, ZBED6, ZC3H11A, ZDHHC14, ZDHHC5, ZFP41, ZNF117, ZNF319, ZNF334, ZNF577, ZNF75D
Column: 12864_2025_11444_MOESM4_ESM.xlsx-UTR_re_analysis_multiple_UTRs-gene

Genes (107): ADGRL3, ADRA2A, AJAP1, ANKRD28, ARHGEF12, ARSJ, ATP11C, BCL11B, BMP2, BMPR2, C21orf58, CAMK2N1, CAMSAP2, CBLN4, CCDC80, CDC42BPA, CHEK1, CNIH3, CPEB4, DYRK1A, EEIG1, EFCAB14, EPHA4, FAM120AOS, FAT4, FBXW7, FFAR1, FGF9, FOSL2, FOXJ2, GANC, GJD3, GPAT4, GPR37, GSK3B, HOMER1, HS3ST5, HTR6, INSYN1, INSYN2B, IRS1, ITGB8, KCNC1, KCND2, KCNV1, KLF9, KLLN, KMT2D, KRABD2, LEF1, LRP2BP, LY6G5B, MAML2, MDGA1, MEIS2, MN1, NALF1, NALF2, NAV2, NDRG2, PABIR2, PAPPA2, PCDH10, PCDH17, PCDH19, PDGFA, PDGFB, PDGFC, PITPNC1, PROSER1, PTCHD4, PTEN, RALYL, RAPGEF2, ROCK1, RUMY2, RUMY3, SATB1, SCGB2B2, SHC4, SHISA2, SHROOM3, SLC37A1, SLMAP, SMAD6, SMIM38, SNTG1, SNX33, STOX2, SYT15B, TAFA2, TBX3, TGFB2, TLE4, TLNRD1, TRIB2, TRIM67, TRPC5, TSC22D2, TSHZ2, UBL3, VASH1, ZDHHC14, ZNF117, ZNF319, ZNF334, ZNF577
Column: 12864_2025_11444_MOESM4_ESM.xlsx-UTR_regional_constraint-gene

Genes (99): ABI2, AMZ2, AOPEP, ARL4C, ARMCX4, ATG4A, B3GNT5, BCL2, BZW1, C14orf93, CBX7, CCDC127, CDK2, CNIH2, DPH3, EEF1A2, ERGIC1, EXTL3, FAM78A, FGD1, FGF13, FLRT2, FOXF2, FUT1, GARRE1, GNPNAT1, GPBP1L1, GPR87, HAND2, HIC2, HMGN1, HNRNPR, IFITM2, IGBP1, IGFBP4, JTB, KDM6A, KLHL34, KRT10, LSM12, LSM14A, LYRM2, MATR3, MBTD1, MID1, MID1IP1, MTSS2, MZT1, NBPF15, NOTCH2, NUDCD2, NUDT15, OSBPL9, PPIP5K2, PRKD3, PSMA5, PTMA, RAC1, RHEB, RHOQ, RNF4, RPL39, RPRD1A, RTL8B, SCML1, SCOC, SH3KBP1, SHB, SHROOM2, SIAH1, SLC10A3, SLC20A1, SLC20A2, SLC35E2B, SMIM20, SNRPG, SOX12, SSTR3, SYN1, SYT15, TASP1, TBL1XR1, TGOLN2, TIMM8A, TMEM164, TMSB4X, TNFSF13, TRIAP1, TRMT2B, TXN, ULK1, WDR5B, WSCD1, YTHDF2, ZBED4, ZFX, ZNF322, ZNF608, ZNF639
Column: 12864_2025_11444_MOESM6_ESM.xlsx-sORFs_genes_neighbors_GO-Gene_name

Paper: PMC11909976
